Paper: PMC12136138 (part 1 of 2)
Source: Rummagene, which extracts columns of genes from supplementary tables. Genes are given as human symbols even where the study used another organism, and not in the table's order.

Column: iovs-66-6-7_s001.xlsx-Table_S1-Unnamed_1
Genes (2253): AADAT AAK1 AAMP AASDH ABCA12 ABCB11 ABCB6 ABCE1 ABCG2 ABCG5 ABCG8 ABHD18 ABI2 ABRAXAS1 ACAA2 ACADL ACKR3 ACMSD ACOX3 ACOXL ACP1 ACSL1 ACSL3 ACTG2 ACTR1B ACTR2 ACTR3 ACVR1 ACVR1C ACVR2A ACYP2 ADA2 ADAD1 ADAM17 ADAM23 ADAM29 ADAMTS3 ADCY3 ADD1 ADD2 ADGRA3 ADGRF3 ADGRL3 ADH1A ADH1B ADH1C ADH4 ADH5 ADH6 ADH7 ADRA2C AFAP1 AFF1 AFF3 AFG2A AFM AFP AGA AGAP1 AGBL5 AGFG1 AGPS AGXT AIFM3 AIMP1 AKAIN1 AKAP19 ALB ALG12 ALK ALKAL2 ALLC ALPG ALPI ALPK1 ALPK2 ALPP ALS2 AMBN AMER3 AMMECR1L AMTN ANAPC10 ANAPC4 ANK2 ANKAR ANKMY1 ANKRD12 ANKRD17 ANKRD23 ANKRD29 ANKRD30B ANKRD30BL ANKRD36 ANKRD36B ANKRD36C ANKRD37 ANKRD39 ANKRD44 ANKRD50 ANKRD54 ANKZF1 ANO7 ANTXR1 ANTXR2 ANXA10 ANXA3 ANXA4 ANXA5 AOX1 AP1AR AP1B1 AP1S3 APBB2 APCDD1 APELA APLF APOB APOBEC3B APOBEC3H APOL1 APOL4 APOL6 AQP12A AQP12B AQP4 ARAP2 ARFIP1 ARHGAP10 ARHGAP15 ARHGAP24 ARHGAP25 ARHGAP28 ARHGEF33 ARHGEF38 ARHGEF4 ARK2C ARK2N ARL4C ARL5A ARL6IP6 ARL9 ARLN ARMC9 ARPC2 ARSA ARSJ ART3 ARVCF ASAP2 ASB1 ASB18 ASB3 ASB5 ASCC2 ASIC4 ASNSD1 ASPNAT ASTL ASXL2 ATAD2B ATF2 ATG16L1 ATG4B ATG9A ATIC ATL2 ATOH1 ATOH8 ATP10D ATP5F1A ATP5MC3 ATP5ME ATP6V1B1 ATP6V1C2 ATP8A1 ATP8B1 ATP9B ATRAID AUP1 B3GALT1 B3GNT2 B3GNT7 BABAM2 BANK1 BARD1 BAZ2B BBS12 BBS5 BBS7 BCL11A BCL2 BCL2L11 BCL2L13 BCR BCS1L BDH2 BEND4 BID BIK BIN1 BLOC1S4 BLTP1 BMP10 BMP2K BMP3 BMPR1B BMPR2 BOD1L1 BOD1L2 BOK BOLA3 BOLL BPIFC BST1 BTC BZW1 C18orf32 C18orf54 C18orf63 C1D C1GALT1C1L C1QL2 C1QTNF6 C1QTNF7 C22orf15 C22orf31 C22orf42 C2orf42 C2orf66 C2orf68 C2orf69 C2orf72 C2orf76 C2orf78 C2orf80 C2orf92 C4orf17 C4orf33 C4orf36 C4orf46 C4orf50 C4orf51 CAB39 CABIN1 CABP7 CABS1 CABYR CACNA1I CACNB4 CACNG2 CAD CALCRL CALM2 CAMK2D CAMKMT CAPG CAPN10 CAPN13 CAPN14 CARD10 CARF CASP10 CASP3 CASP6 CASP8 CATIP CATSPERT CAVIN2 CBR4 CBX6 CBX7 CBY1 CC2D2A CCBE1 CCDC102B CCDC110 CCDC116 CCDC117 CCDC121 CCDC134 CCDC138 CCDC141 CCDC142 CCDC148 CCDC149 CCDC150 CCDC157 CCDC158 CCDC178 CCDC68 CCDC74A CCDC74B CCDC85A CCDC88A CCDC93 CCKAR CCL20 CCNA2 CCNG2 CCNI CCNT2 CCSER1 CCT4 CCT7 CD207 CD28 CD38 CD8A CD8B CDCA7 CDH19 CDH2 CDH20 CDH7 CDK15 CDK5R2 CDKL2 CDKL4 CDKN2AIP CDPF1 CDS1 CEBPZ CEBPZOS CECR2 CELF4 CELSR1 CENPA CENPC CENPE CENPM CENPO CENPU CEP135 CEP192 CEP44 CEP68 CEP76 CERKL CERS6 CFAP184 CFAP210 CFAP221 CFAP299 CFAP36 CFAP53 CFAP65 CFAP97 CFAP99 CFC1 CFC1B CFI CFLAR CGREF1 CHAC2 CHCHD5 CHEK2 CHKB CHMP1B CHMP3 CHN1 CHPF CHRNA1 CHRNA9 CHRND CHRNG CHST10 CHST9 CIAO1 CIB4 CIDEA CIMAP1B CIMIP2C CIMIP4 CIMIP5 CIMIP6 CIRSR CISD2 CKAP2L CLASP1 CLCN3 CLDN24 CLDN5 CLEC4F CLGN CLHC1 CLIP4 CLK1 CLNK CLOCK CLRN2 CLTCL1 CLUL1 CMKLR2 CMPK2 CNDP1 CNGA1 CNGA3 CNNM3 CNNM4 CNOT11 CNOT6L CNOT9 CNPPD1 CNRIP1 CNTNAP5 COA5 COBLL1 COL25A1 COL3A1 COL4A3 COL4A4 COL5A2 COL6A3 COLEC11 COLEC12 COMMD1 COMT COPS7B COPS8 COPS9 COQ10B COQ2 CORIN COX18 COX7A2L COX7B2 CPE CPEB2 CPLX1 CPLX4 CPO CPS1 CPSF3 CPT1B CPZ CREG2 CRELD2 CRIM1 CRIPT CRKL CRMP1 CROCC2 CRYBA2 CRYBA4 CRYBB1 CRYBB3 CRYGA CRYGB CRYGC CRYGD CSDC2 CSF2RB CSN2 CSN3 CSNK1E CSRNP3 CTAGE1 CTBP1 CTDP1 CTDSP1 CTLA4 CTNNA2 CUL3 CWC22 CWH43 CXCL1 CXCL10 CXCL11 CXCL2 CXCL3 CXCL5 CXCL8 CXCL9 CXCR1 CXCR2 CXCR4 CXXC1 CXXC4 CYB5A CYB5R3 CYBRD1 CYP1B1 CYP20A1 CYP27A1 CYP27C1 CYP2D6 CYP2D7 CYP2U1 CYP4V2 CYRIA CYS1 CYTH4 CYTIP CYTL1 D2HGDH DAPL1 DAPP1 DARS1 DAW1 DBI DCAF16 DCAF17 DCAF4L1 DCAF5 DCC DCDC2C DCHS2 DCK DCLK2 DCTD DCTN1 DDIT4L DDT DDX1 DDX17 DDX18 DDX60 DDX60L DEFB131A DENND6B DERL3 DES DGCR2 DGCR6 DGKD DGKQ DGUOK DHFR DHRS9 DHX15 DHX57 DIPK1C DIS3L2 DKK2 DLGAP1 DLX1 DMC1 DMP1 DNAH6 DNAH7 DNAJB14 DNAJB2 DNAJB7 DNAJC10 DNAJC27 DNAJC5G DNAL4 DNER DNPEP DOCK10 DOK1 DOK6 DPP10 DPP4 DPY30 DPYSL5 DQX1 DRC1 DRC11 DRD5 DRG1 DRICH1 DSEL DSG2 DSG4 DTHD1 DTNB DTYMK DUSP11 DUSP18 DUSP19 DUSP28 DYM DYNC1I2 DYNC2LI1 DYSF E2F6 ECEL1 ECRG4 EDAR EDNRA EEF1B2 EFCAB6 EFEMP1 EFHD1 EFR3B EGF EGR4 EHBP1 EHD3 EIF2AK2 EIF2AK3 EIF2B4 EIF3D EIF3L EIF4E EIF4E2 EIF4ENIF1 EIF5B EIPR1 ELAC1 ELF2 ELFN2 ELMOD3 ELOA2 ELOVL6 EMCN EMID1 EMILIN1 EML4 EML6 EMX1 EN1 ENAM ENOPH1 ENPEP ENPP6 ENTHD1 EP300 EPAS1 EPB41L3 EPB41L5 EPC2 EPCAM EPG5 EPGN EPHA4 EPHA5 ERBB4 ERCC3 EREG ERFE ERICH2 ERLEC1 ERMN ERVMER34-1 ESPNL ESS2 ETAA1 ETFDH ETNPPL EVA1A EVC EVX2 EWSR1 EXOC1 EXOC6B EXOSC9 F11 FABP1 FABP2 FAHD2A FAHD2B FAM110C FAM114A1 FAM117B FAM124B FAM13A FAM149A FAM161A FAM168B FAM171B FAM178B FAM184B FAM193A FAM227A FAM228A FAM228B FAM241A FAM47E FAM53A FANCL FAP FARP2 FASTKD1 FASTKD2 FAT1 FAT4 FBLN1 FBLN7 FBXL5 FBXO11 FBXO15 FBXO36 FBXO41 FBXO7 FBXO8 FBXW7 FDCSP FECH FEV FEZ2 FGB FGF2 FGF5 FGFBP1 FGFBP2 FGFR3 FGFRL1 FGG FHDC1 FHIP1A FHL2 FIGLA FIGN FIP1L1 FKBP1B FKBP7 FLACC1 FMNL2 FN1 FNDC4 FNIP2 FOSL2 FOXD4L1 FOXI3 FOXN2 FOXRED2 FRAS1 FREM3 FRG1 FRG2 FRYL FRZB FSHR FSIP2 FSTL5 FTCDNL1 FZD5 FZD7 G3BP2 G6PC2 GAB1 GABRA2 GABRA4 GABRB1 GABRG1 GAD1 GAK GAL3ST2 GALM GALNT13 GALNT14 GALNT3 GALNT5 GALNT7 GALNTL6 GALR1 GAR1 GAREM2 GAS2L1 GASK1B GATA6 GATB GBA3 GBX2 GC GCA GCAT GCC2 GCFC2 GCG GCKR GDF7 GEMIN6 GEN1 GFPT1 GGA1 GGCX GGT1 GGT5 GGTLC2 GIGYF2 GK2 GK3 GKN2 GLB1L GLI2 GLRA3 GLRB GLS GMCL1 GMPPA GNB1L GNLY GNPDA2 GNRHR GORASP2 GPAT2 GPATCH11 GPBAR1 GPC1 GPD2 GPM6A GPN1 GPR148 GPR155 GPR17 GPR35 GPR39 GPR55 GPR75 GPR78 GPRIN3 GRAMD4 GRAP2 GRB14 GREB1 GREB1L GRHL1 GRIA2 GRID2 GRK3 GRK4 GRPEL1 GRSF1 GRXCR1 GSC2 GSTCD GSTT2 GSX2 GTF3C3 GTPBP1 GTSE1 GUCD1 GUCY1A1 GUCY1B1 GUF1 GULP1 GYPA GYPC GYPE H1-0 H2AZ1 HAAO HADH HADHA HADHB HAND2 HAUS1 HAUS3 HDAC4 HDHD2 HDHD5 HDLBP HEATR5B HECW2 HELQ HELT HERC3 HERC5 HERC6 HES6 HGFAC HHIP HIBCH HIC2 HJURP HK2 HMGB2 HMOX1 HMSD HMX1 HNMT HNRNPA3 HNRNPD HNRNPDL HNRNPLL HOPX HORMAD2 HOXD1 HOXD10 HOXD11 HOXD12 HOXD3 HOXD4 HOXD8 HOXD9 HPCAL1 HPF1 HPGD HPGDS HPS4 HPSE HS1BP3 HS3ST1 HS6ST1 HSBP1L1 HSCB HSD17B11 HSD17B13 HSPA4L HSPD1 HSPE1 HTN1 HTN3 HTR2B HTRA2 HTRA3 HTT HYCC2 IAH1 IBSP ICA1L ICOS IDH1 IDUA IFIH1 IFT172 IFT54 IFT70A IGFBP2 IGFBP5 IGFBP7 IGL IHH IKZF2 IL15 IL17RA IL17REL IL18R1 IL18RAP IL1A IL1B IL1RN IL2 IL21 IL2RB IL33R IL36A IL36B IL36G IL36R IL36RN IL37 IL38 IMMT IMP4 IMPACT ING2 ING5 INHA INHBB INO80C INO80D INPP1 INPP4A INPP4B INPP5D INPP5J INSIG2 INTS12 INTU IRF2 IRS1 ISX ITGA4 ITGA6 ITGAV ITGB1BP1 ITGB6 ITM2C ITPRID2 ITPRIPL1 ITSN2 IWS1 JADE1 JAKMIP1 JCHAIN JOSD1 KANSL1L KANSL3 KATNAL2 KCMF1 KCNE4 KCNF1 KCNG2 KCNG3 KCNH7 KCNIP3 KCNIP4 KCNJ13 KCNJ3 KCNJ4 KCNK12 KCNK3 KCNS3 KCTD17 KCTD18 KCTD8 KDELR3 KDM3A KDR KHK KIAA0232 KIAA0930 KIAA1671 KIAA2012 KIDINS220 KIF1A KIF3C KIF5C KIT KLB KLF11 KLF3 KLF7 KLHL14 KLHL2 KLHL22 KLHL23 KLHL29 KLHL30 KLHL5 KLHL8 KLKB1 KRCC1 KREMEN1 KRTCAP3 KYNU L3MBTL2 L3MBTL4 LAMA1 LAMA3 LAMTOR3 LANCL1 LAP3 LAPTM4A LARP1B LARP7 LCLAT1 LCORL LCT LDAH LDB2 LDLRAD4 LEF1 LETM1 LGALS1 LGALS2 LGALSL LGI2 LHCGR LHFPL7 LIAS LIMCH1 LIMK2 LIMS1 LIMS2 LIN54 LIPG LIPT1 LMAN1 LMAN2L LMF2 LNPK LNX1 LOC102724197 LONRF2 LOXHD1 LOXL3 LPIN1 LPIN2 LRAT LRATD1 LRBA LRIT3 LRP1B LRP2 LRPAP1 LRPPRC LRRC30 LRRC66 LRRC74B LRRC75B LRRTM1 LRRTM4 LSM6 LTBP1 LY75 LYAR LYG1 LYG2 LYPD1 LYPD6 LYPD6B LZTR1 M1AP MAB21L4 MAD2L1 MAEA MAFF MAIP1 MAL MALL MALT1 MAML3 MAN2B2 MANBA MAP2 MAP3K19 MAP3K2 MAP3K20 MAP4K3 MAP4K4 MAP9 MAPK1 MAPK10 MAPK11 MAPK12 MAPK4 MAPK8IP2 MAPRE2 MAPRE3 MARCO MAT2A MATN3 MB MBD5 MBOAT2 MBP MC2R MC4R MC5R MCAT MCEE MCFD2 MCM5 MCM6 MCUB MDH1 MDH1B ME2 MED15 MED28 MEI1 MEIS1 MEMO1 MEPE MERTK METAP1 METAP1D METTL14 METTL21A METTL4 METTL5 METTL8 MEX3C MFAP3L MFF MFNG MFSD2B MFSD6 MFSD8 MGARP MGAT4A MGAT4D MGAT5 MGST2 MIB1 MICALL1 MIEF1 MIOX MITD1 MLPH MMAA MMADHC MMP11 MMRN1 MN1 MND1 MOB1A MOB1B MOB4 MOCOS MOGAT1 MOGS MOV10L1 MPHOSPH10 MPP4 MPPE1 MPPED1 MPV17 MREG MRFAP1 MRFAP1L1 MROH2A MRPL1 MRPL19 MRPL30 MRPL35 MRPL40 MRPL44 MRPL53 MRPS18C MRPS5 MRPS9 MRTFA MSANTD1 MSGN1 MSH2 MSH6 MSMO1 MSTN MSX1 MTA3 MTCL1 MTERF4 MTHFD2L MTIF2 MTLN MTMR3 MTNR1A MTTP MTX2 MUC7 MXD1 MXD4 MYH9 MYL1 MYL12A MYL12BP2 MYL5 MYO18B MYO1B MYO3B MYO5B MYO7B MYOM1 MYOZ2 MYT1L MZT2A MZT2B N4BP2 NAA11 NAA15 NAAA NAB1 NABP1 NAF1 NAGA NAGK NAP1L5 NAT8 NBAS NBEAL1 NCAPH NCAPH2 NCF4 NCK2 NCKAP1 NCKAP5 NCOA1 NDC80 NDNF NDST3 NDST4 NDUFA10 NDUFA6 NDUFAF7 NDUFB3 NDUFC1 NDUFS1 NDUFV2 NEB NEDD4L NEFH NEIL3 NEK1 NELFA NEMP2 NETO1 NEU2 NEU4 NEURL3 NEUROD1 NEUROG2 NF2 NFE2L2 NFKB1 NFU1 NFXL1 NGEF NHEJ1 NICOL1 NIF3L1 NIPAL1 NIPSNAP1 NKX1-1 NKX3-2 NKX6-1 NLRC4 NMI NMS NMU NMUR1 NOA1 NOAZFP NOCT NOL10 NOL4 NOP14 NOP58 NOSTRIN NOTO NPAS2 NPC1 NPFFR2 NPHP1 NPNT NPPC NPTXR NPY1R NPY2R NPY5R NR3C2 NR4A2 NRBP1 NRP2 NRXN1 NSD2 NSG1 NSUN7 NT5C1B NT5DC4 NTSR2 NUCLEOLIN NUDT6 NUDT9 NUP35 NUP50 NUP54 NWD2 NXPH2 NYAP2 OBSL1 OCIAD1 OCIAD2 ODAM ODAPH ODC1 OLA1 OPRPN OR6B2 ORC2 ORC4 ORMDL1 OSBP2 OSBPL6 OSM OST4 OSTC OTOF OTOP1 OTOS OTX1 OXER1 P2RX6 PACRGL PACSIN2 PAIP2B PALLD PANX2 PAPOLG PAPSS1 PAQR3 PARD3B PARD6G PARM1 PARVB PARVG PASK PATZ1 PAX3 PAX8 PCARE PCBP1 PCDH10 PCDH18 PCDH7 PCGF1 PCGF3 PCYOX1 PDCD1 PDCL2 PDCL3 PDE11A PDE1A PDE5A PDE6B PDE6D PDGFB PDGFC PDGFRA PDHA2 PDIA6 PDK1 PDLIM3 PDLIM5 PDS5A PECR PELI1 PER2 PES1 PEX13 PEX26 PF4 PF4V1 PFN4 PGAP1 PGCKA1 PGM2 PGRMC2 PHETA2 PHF21B PHLPP1 PHOSPHO2 PHOX2B PI4K2B PIAS2 PICK1 PID1 PIEZO2 PIGF PIGG PIGN PIK3C3 PIK3IP1 PIKFYVE PIM3 PITPNB PITX2 PIWIL3 PJVK PKD2 PKDCC PKP4 PLA2G12A PLA2G6 PLA2R1 PLAC8 PLB1 PLCD4 PLCL1 PLEK PLEKHA3 PLEKHH2 PLEKHM3 PLGLB1 PLGLB2 PLK4 PLRG1 PLXNB2 PMAIP1 PMS1 PNKD PNO1 PNPLA3 PNPLA5 PNPT1 POLDIP3 POLE4 POLI POLN POLR1A POLR1B POLR2B POLR2D POLR2F POMC POTEC POTEE POTEF POTEH POTEI POTEJ POU3F3 POU4F2 PPA2 PPARA PPARGC1A PPAT PPBP PPEF2 PPID PPIG PPIL2 PPM1B PPM1F PPM1G PPM1K PPP1CB PPP1R1C PPP1R21 PPP1R7 PPP2R2C PPP3CA PPP3R1 PPP4R1 PPP6R2 PRADC1 PRDM5 PRDM8 PREB PREPL PRIMPOL PRKAG3 PRKCE PRKD3 PRKG2 PRKRA PRMT9 PROC PRODH PROKR1 PROM1 PROM2 PRPF40A PRR14L PRR27 PRR30 PRR5 PRSS12 PRSS48 PSAPL1 PSD4 PSMA8 PSMD1 PSMD14 PSME4 PSTPIP2 PTCD3 PTGR3 PTH2R PTMA PTPN13 PTPN18 PTPN2 PTPN4 PTPRM PTPRN PTRHD1 PUM2 PUS10 PVALB PXDN PYURF QDPR QPCT QRFPR QTMAN R3HDM1 RAB10 RAB11FIP5 RAB12 RAB17 RAB1A RAB27B RAB28 RAB31 RAB36 RAB3GAP1 RAB6C RABL2A RABL2B RAD51AP2 RALB RALBP1 RAMP1 RAP1GDS1 RAPGEF2 RAPGEF4 RAPH1 RASD2 RASGEF1B RASGRP3 RASL10A RASL11B RASSF6 RBFA RBFOX2 RBKS RBM43 RBM44 RBM45 RBM46 RBMS1 RBPJ RBX1 RCHY1 REEP1 REG1A REG1B REG3A REG3G REL RELL1 RESP18 REST RETREG2 RETSAT REV1 RFC1 RFTN2 RFX8 RGL4 RGPD1 RGPD2 RGPD3 RGPD4 RGPD8 RGS12 RHBDD1 RHBDD3 RHOB RHOH RHOQ RIF1 RIMBP3C RIT2 RMC1 RMDN2 RMND5A RNASEH1 RND3 RNF125 RNF144A RNF149 RNF150 RNF152 RNF175 RNF181 RNF185 RNF212 RNF215 RNF25 RNF4 RNMT RNPEPL1 ROCK1 ROCK2 RPE RPIA RPL17 RPL3 RPL31 RPL34 RPL37A RPL9 RPRM RPS27A RPS3A RPS7 RRH RRP7A RSAD2 RSPH14 RTCB RTKN RTL10 RTL6 RTN4 RTN4R RTP5 RTTN RUFY3 RUFY4 RXFP1 S100P SACK1F SAG SALL3 SAMM50 SANBR SAP130 SAP30 SATB2 SBF1 SCARB2 SCD5 SCFD2 SCG2 SCLT1 SCLY SCN1A SCN2A SCN3A SCN7A SCN9A SCOC SCRG1 SCRN3 SCTR SCUBE1 SDAD1 SDC1 SEC11C SEC14L2 SEC14L3 SEC14L4 SEC14L6 SEC24B SEC24D SEH1L SEL1L3 SELENOI SELENOM SELENOO SEMA4C SEMA4F SEPTIN10 SEPTIN11 SEPTIN3 SEPTIN5 SERHL2 SERPINB10 SERPINB11 SERPINB12 SERPINB13 SERPINB2 SERPINB3 SERPINB4 SERPINB5 SERPINB7 SERPINB8 SERPIND1 SERPINE2 SERTAD2 SESTD1 SETD7 SEZ6L SF3A1 SF3B1 SF3B6 SFI1 SFRP2 SFXN5 SGCB SGMS2 SGO2 SGPP2 SGSM1 SGSM3 SH2D6 SH3BP1 SH3BP2 SH3BP4 SH3D19 SH3RF1 SH3TC1 SH3YL1 SHISA3 SHISAL1 SHROOM3 SIGLEC15 SIRAL2 SIX2 SIX3 SKA1 SKOR2 SLAIN2 SLBP SLC10A4 SLC10A7 SLC11A1 SLC14A1 SLC16A14 SLC16A8 SLC19A3 SLC1A4 SLC20A1 SLC23A3 SLC25A1 SLC25A12 SLC25A17 SLC25A18 SLC25A31 SLC25A4 SLC26A1 SLC2A11 SLC2A9 SLC30A6 SLC30A9 SLC35E4 SLC35F5 SLC35F6 SLC35G4 SLC38A11 SLC39A10 SLC39A8 SLC3A1 SLC40A1 SLC49A3 SLC4A10 SLC4A1AP SLC4A3 SLC4A4 SLC4A5 SLC5A1 SLC5A4 SLC5A6 SLC5A7 SLC66A3 SLC67A2 SLC75A1 SLC7A11 SLC7A4 SLC8A1 SLC9A2 SLC9A4 SLC9B1 SLC9B2 SLIT2 SMAD1 SMAD2 SMAD4 SMAD7 SMARCA5 SMARCAD1 SMARCAL1 SMARCB1 SMC1B SMC6 SMCHD1 SMDT1 SMIM14 SMIM21 SMIM31 SMIM43 SMIM45 SMPD4 SMR3A SMR3B SMTN SMYD1 SMYD5 SNAP29 SNCA SNED1 SNORC SNRNP200 SNRNP27 SNRPD1 SNRPD3 SNRPG SNTG2 SNU13 SNX17 SNX25 SOCS5 SOCS6 SOD3 SORCS2 SOS1 SOWAHB SOWAHC SOX11 SP100 SP110 SP140 SP140L SP3 SP5 SP9 SPAG16 SPARCL1 SPATA18 SPATA3 SPATA31H1 SPATS2L SPC25 SPCS3 SPDYA SPECC1L SPEG SPHKAP SPINK2 SPMAP2L SPMIP2 SPMIP9 SPOCK3 SPON2 SPP1 SPP2 SPR SPRED2 SPRY1 SPTBN1 SRBD1 SRD5A3 SREBF2 SRP72 SSB ST13 ST3GAL5 ST6GAL2 ST8SIA3 ST8SIA5 STAM2 STAMBP STAP1 STARD6 STARD7 STAT1 STAT4 STATH STBD1 STEAP3 STIM2 STK11IP STK16 STK17B STK25 STK32B STK36 STK39 STON1-GTF2A1L STOX2 STPG2 STRADB STX18 SUCLG1 SULT1B1 SULT1C2 SULT1C3 SULT1C4 SULT1E1 SULT6B1 SUMO1 SUN2 SUPT7L SUSD2 SYCE3 SYN3 SYNGR1 TAB1 TACC3 TACR1 TACR3 TADA2B TAF1B TANC1 TANGO2 TANK TAPT1 TBC1D1 TBC1D14 TBC1D19 TBC1D8 TBC1D9 TBCK TBX1 TCF20 TCF23 TCF4 TCF7L1 TCN2 TDO2 TDRD15 TEC TEF TET2 TET3 TEX261 TEX44 TFCP2L1 TFIP11 TFPI TGFA TGFBRAP1 TGIF1 TGOLN2 THAP4 THAP6 THAP7 THAP9 THNSL2 THOC1 THOC5 THSD7B THUMPD2 TIA1 TIFA TIGD1 TIGD2 TIGD4 TIMCC TIMM21 TIMP3 TKTL2 TLK1 TLR1 TLR10 TLR2 TLR3 TLR6 TLX2 TM4SF20 TMBIM1 TMEFF2 TMEM121B TMEM127 TMEM128 TMEM129 TMEM131 TMEM131L TMEM144 TMEM150A TMEM150C TMEM154 TMEM156 TMEM163 TMEM165 TMEM17 TMEM175 TMEM177 TMEM178A TMEM182 TMEM184B TMEM184C TMEM185B TMEM191C TMEM192 TMEM200C TMEM214 TMEM237 TMEM247 TMEM33 TMEM37 TMEM87B TMPRSS11A TMPRSS11B TMPRSS11D TMPRSS11E TMPRSS11F TMPRSS6 TMSB10 TNFAIP6 TNFRSF11A TNFRSF13C TNIP2 TNIP3 TNP1 TNRC6B TNS1 TOB2 TOGARAM2 TOM1 TOMM22 TOP3B TP53I3 TPO TPRKB TRABD TRABD2A TRAK2 TRAPPC11 TRAPPC12 TRAPPC8 TRIB2 TRIM2 TRIM54 TRIM60 TRIM61 TRIML1 TRIML2 TRIOBP TRIP12 TRMT10A TRMT2A TRMT44 TRMT61B TRPC3 TRPM8 TSGA10 TSHZ1 TSLIG2 TSLIG3A TSN TSPAN5 TSPO TSPYL6 TTC21B TTC27 TTC28 TTC29 TTC31 TTC32 TTC38 TTC39C TTC7A TTL TTLL1 TTLL12 TTLL4 TTLL8 TTN TUBA3D TUBA3E TUBA4A TUBA8 TUBB6 TUBB8B TXK TXN2 TXNDC2 TXNDC9 TXNL4A TXNRD2 TYMP TYMS TYW5 UBA6 UBE2D3 UBE2E3 UBE2F UBE2K UBE2L3 UBR3 UBXN2A UBXN4 UCHL1 UCN UCP1 UFD1 UFSP2 UGDH UGGT1 UGP2 UGT1A6 UGT2A3 UGT2B10 UGT2B11 UGT2B15 UGT2B17 UGT2B28 UGT2B4 UGT2B7 UGT8 UNC50 UNC5C UNC80 UPB1 UPK3A UPP2 UQCR10 USO1 USP14 USP18 USP37 USP38 USP39 USP40 USP46 USP53 UTP3 UVSSA UXS1 VAMP5 VAMP8 VAPA VAX2 VEGFC VIL1 VIT VPREB1 VPS54 VRK2 VSNL1 VWA3B VWC2L WBP2NL WDCP WDFY1 WDFY3 WDPCP WDR1 WDR12 WDR17 WDR19 WDR33 WDR35 WDR43 WDR54 WDR7 WDR75 WDSUB1 WFS1 WIPF1 WNT10A WNT6 WNT7B WWC2 XBP1 XDH XIRP2 XKR3 XPNPEP3 XPO1 XRCC5 XRCC6 YES1 YIPF4 YIPF7 YPEL1 YPEL5 YWHAQ ZAP70 ZAR1 ZBED11 ZBTB49 ZBTB7C ZC3H15 ZC3H6 ZC3H8 ZCCHC2 ZCCHC4 ZDBF2 ZDHHC8 ZEB2 ZFAND2B ZFP36L2 ZFP42 ZFYVE28 ZGRF1 ZNF141 ZNF142 ZNF24 ZNF280A ZNF385B ZNF396 ZNF397 ZNF407 ZNF513 ZNF514 ZNF516 ZNF518B ZNF519 ZNF521 ZNF532 ZNF638 ZNF70 ZNF721 ZNF732 ZNF74 ZNF804A ZNF827 ZNG1B ZNRF3 ZRANB3 ZSCAN30 ZSWIM2

Column: iovs-66-6-7_s001.xlsx-Table_S2-Unnamed_1
Genes (2246): AADAT AAK1 AAMP AASDH ABCA12 ABCB11 ABCB6 ABCE1 ABCG2 ABCG5 ABCG8 ABHD18 ABI2 ABRAXAS1 ACAA2 ACADL ACKR3 ACMSD ACOX3 ACOXL ACP1 ACSL1 ACSL3 ACTG2 ACTR1B ACTR2 ACTR3 ACVR1 ACVR1C ACVR2A ACYP2 ADA2 ADAD1 ADAM17 ADAM23 ADAM29 ADAMTS3 ADCY3 ADD1 ADD2 ADGRA3 ADGRF3 ADGRL3 ADH1A ADH1B ADH1C ADH4 ADH5 ADH6 ADH7 ADI1 ADRA2C AFAP1 AFF1 AFF3 AFG2A AFM AFP AGA AGAP1 AGBL5 AGFG1 AGPS AGXT AIFM3 AIMP1 AKAIN1 AKAP19 ALB ALG12 ALK ALKAL2 ALLC ALPG ALPI ALPK1 ALPK2 ALPP ALS2 AMBN AMER3 AMMECR1L AMTN ANAPC10 ANAPC4 ANK2 ANKAR ANKMY1 ANKRD12 ANKRD17 ANKRD23 ANKRD29 ANKRD30B ANKRD30BL ANKRD36 ANKRD36B ANKRD36C ANKRD37 ANKRD39 ANKRD44 ANKRD50 ANKRD54 ANKZF1 ANO7 ANTXR1 ANTXR2 ANXA10 ANXA3 ANXA4 ANXA5 AOX1 AP1AR AP1B1 AP1S3 APBB2 APCDD1 APELA APLF APOB APOBEC3B APOBEC3H APOL1 APOL4 APOL6 AQP12A AQP12B AQP4 ARAP2 ARFIP1 ARHGAP10 ARHGAP15 ARHGAP25 ARHGAP28 ARHGEF33 ARHGEF38 ARHGEF4 ARID5A ARK2C ARK2N ARL4C ARL5A ARL6IP6 ARL9 ARLN ARMC9 ARPC2 ARSA ARSJ ART3 ARVCF ASAP2 ASB1 ASB18 ASB3 ASB5 ASCC2 ASIC4 ASNSD1 ASPNAT ASTL ASXL2 ATAD2B ATF2 ATG16L1 ATG4B ATG9A ATIC ATL2 ATOH1 ATOH8 ATP10D ATP5F1A ATP5MC3 ATP5ME ATP6V1B1 ATP6V1C2 ATP8A1 ATP8B1 ATP9B ATRAID AUP1 B3GALT1 B3GNT2 B3GNT7 BABAM2 BANK1 BARD1 BAZ2B BBS12 BBS5 BBS7 BCL11A BCL2 BCL2L11 BCL2L13 BCR BCS1L BDH2 BEND4 BID BIK BIN1 BLOC1S4 BLTP1 BMP10 BMP2K BMP3 BMPR1B BMPR2 BOD1L1 BOD1L2 BOK BOLA3 BOLL BPIFC BST1 BTC BZW1 C18orf32 C18orf54 C18orf63 C1D C1GALT1C1L C1QL2 C1QTNF6 C1QTNF7 C22orf15 C22orf31 C22orf42 C2orf42 C2orf66 C2orf68 C2orf69 C2orf72 C2orf76 C2orf78 C2orf80 C2orf92 C4orf17 C4orf33 C4orf36 C4orf46 C4orf50 C4orf51 CAB39 CABIN1 CABP7 CABS1 CABYR CACNA1I CACNB4 CACNG2 CAD CALCRL CALM2 CAMK2D CAMKMT CAPG CAPN10 CAPN13 CAPN14 CARD10 CARF CASP10 CASP3 CASP6 CASP8 CATIP CATSPERT CAVIN2 CBR4 CBX6 CBX7 CBY1 CC2D2A CCBE1 CCDC102B CCDC110 CCDC116 CCDC117 CCDC121 CCDC134 CCDC138 CCDC141 CCDC142 CCDC148 CCDC149 CCDC150 CCDC157 CCDC158 CCDC178 CCDC68 CCDC74A CCDC74B CCDC85A CCDC88A CCDC93 CCKAR CCL20 CCNA2 CCNG2 CCNI CCNT2 CCSER1 CCT4 CCT7 CD207 CD28 CD38 CD8A CD8B CDCA7 CDH19 CDH2 CDH20 CDH7 CDK15 CDK5R2 CDKL2 CDKL4 CDKN2AIP CDPF1 CDS1 CEBPZ CEBPZOS CECR2 CELF4 CELSR1 CENPA CENPC CENPE CENPM CENPO CENPU CEP135 CEP192 CEP44 CEP68 CEP76 CERKL CERS6 CFAP184 CFAP210 CFAP221 CFAP299 CFAP36 CFAP53 CFAP65 CFAP97 CFAP99 CFC1 CFC1B CFI CFLAR CGREF1 CHAC2 CHCHD5 CHEK2 CHKB CHMP1B CHMP3 CHN1 CHPF CHRNA1 CHRNA9 CHRND CHRNG CHST10 CHST9 CIAO1 CIB4 CIDEA CIMAP1B CIMIP2C CIMIP4 CIMIP5 CIMIP6 CIRSR CISD2 CKAP2L CLASP1 CLCN3 CLDN24 CLDN5 CLEC4F CLGN CLHC1 CLIP4 CLK1 CLNK CLOCK CLRN2 CLTCL1 CLUL1 CMKLR2 CMPK2 CNDP1 CNGA1 CNGA3 CNNM3 CNNM4 CNOT11 CNOT6L CNOT9 CNPPD1 CNRIP1 CNTNAP5 COA5 COBLL1 COL25A1 COL3A1 COL4A3 COL4A4 COL5A2 COL6A3 COLEC11 COLEC12 COMMD1 COMT COPS7B COPS8 COPS9 COQ10B COQ2 CORIN COX18 COX7A2L COX7B2 CPE CPEB2 CPLX1 CPLX4 CPO CPS1 CPSF3 CPT1B CPZ CREG2 CRELD2 CRIM1 CRIPT CRKL CRMP1 CROCC2 CRYBA2 CRYBA4 CRYBB1 CRYBB3 CRYGA CRYGB CRYGC CRYGD CSDC2 CSF2RB CSN2 CSN3 CSNK1E CSRNP3 CTAGE1 CTBP1 CTDP1 CTDSP1 CTLA4 CTNNA2 CUL3 CWC22 CWH43 CXCL1 CXCL10 CXCL11 CXCL2 CXCL3 CXCL5 CXCL8 CXCL9 CXCR1 CXCR2 CXCR4 CXXC1 CXXC4 CYB5A CYB5R3 CYBRD1 CYP1B1 CYP20A1 CYP27A1 CYP27C1 CYP2D6 CYP2D7 CYP2U1 CYP4V2 CYRIA CYS1 CYTH4 CYTIP CYTL1 D2HGDH DAPL1 DAPP1 DAW1 DBI DCAF16 DCAF17 DCAF4L1 DCAF5 DCC DCDC2C DCHS2 DCK DCLK2 DCTD DCTN1 DDIT4L DDT DDX1 DDX17 DDX18 DDX60 DDX60L DEFB131A DENND6B DERL3 DES DGCR2 DGCR6 DGKD DGKQ DGUOK DHFR DHRS9 DHX15 DHX57 DIPK1C DIS3L2 DKK2 DLGAP1 DLX1 DMC1 DMP1 DNAH6 DNAH7 DNAJB14 DNAJB2 DNAJB7 DNAJC10 DNAJC27 DNAJC5G DNAL4 DNER DNPEP DOCK10 DOK1 DOK6 DPP10 DPP4 DPY30 DPYSL5 DQX1 DRC1 DRC11 DRD5 DRG1 DRICH1 DSEL DSG2 DSG4 DTHD1 DTNB DTYMK DUSP11 DUSP18 DUSP19 DUSP28 DYM DYNC1I2 DYNC2LI1 DYSF E2F6 ECEL1 ECRG4 EDAR EDNRA EEF1B2 EFCAB6 EFEMP1 EFHD1 EFR3B EGF EGR4 EHBP1 EHD3 EIF2AK2 EIF2AK3 EIF2B4 EIF3D EIF3L EIF4E EIF4E2 EIF4ENIF1 EIF5B EIPR1 ELAC1 ELF2 ELFN2 ELMOD3 ELOA2 ELOVL6 EMCN EMID1 EMILIN1 EML4 EML6 EMX1 EN1 ENAM ENOPH1 ENPEP ENPP6 ENTHD1 EP300 EPAS1 EPB41L3 EPB41L5 EPC2 EPCAM EPG5 EPGN EPHA4 EPHA5 ERBB4 ERCC3 EREG ERFE ERICH2 ERLEC1 ERMN ERVMER34-1 ESPNL ESS2 ETAA1 ETFDH ETNPPL EVA1A EVC EVX2 EWSR1 EXOC1 EXOC6B EXOSC9 F11 FABP1 FABP2 FAHD2A FAHD2B FAM110C FAM114A1 FAM117B FAM124B FAM13A FAM149A FAM161A FAM168B FAM171B FAM178B FAM184B FAM193A FAM227A FAM228A FAM228B FAM241A FAM47E FAM53A FANCL FAP FARP2 FASTKD1 FASTKD2 FAT1 FAT4 FBLN1 FBLN7 FBXL5 FBXO11 FBXO15 FBXO36 FBXO41 FBXO7 FBXO8 FBXW7 FDCSP FECH FEV FEZ2 FGB FGF2 FGF5 FGFBP1 FGFBP2 FGFR3 FGFRL1 FGG FHDC1 FHIP1A FHL2 FIGLA FIGN FIP1L1 FKBP1B FKBP7 FLACC1 FMNL2 FN1 FNDC4 FNIP2 FOSL2 FOXD4L1 FOXI3 FOXN2 FOXRED2 FRAS1 FREM3 FRG1 FRG2 FRYL FRZB FSHR FSIP2 FSTL5 FTCDNL1 FZD5 FZD7 G3BP2 G6PC2 GAB1 GABRA2 GABRA4 GABRB1 GABRG1 GAD1 GAK GAL3ST2 GALM GALNT13 GALNT14 GALNT3 GALNT5 GALNT7 GALNTL6 GALR1 GAR1 GAREM2 GAS2L1 GASK1B GATA6 GATB GBA3 GBX2 GC GCA GCAT GCC2 GCFC2 GCG GCKR GEMIN6 GEN1 GFPT1 GGA1 GGCX GGT1 GGT5 GGTLC2 GIGYF2 GK2 GK3 GKN2 GLB1L GLI2 GLRA3 GLRB GLS GMCL1 GMPPA GNB1L GNLY GNPDA2 GNRHR GORASP2 GPAT2 GPATCH11 GPBAR1 GPC1 GPD2 GPM6A GPN1 GPR148 GPR155 GPR17 GPR35 GPR39 GPR55 GPR75 GPR78 GPRIN3 GRAMD4 GRAP2 GRB14 GREB1 GREB1L GRHL1 GRIA2 GRID2 GRK3 GRK4 GRPEL1 GRSF1 GRXCR1 GSC2 GSTCD GSTT2 GSX2 GTF3C3 GTPBP1 GTSE1 GUCD1 GUCY1A1 GUCY1B1 GUF1 GULP1 GYPA GYPC GYPE H1-0 H2AZ1 HAAO HADH HADHA HADHB HAND2 HAUS1 HAUS3 HDAC4 HDHD2 HDHD5 HDLBP HEATR5B HECW2 HELQ HELT HERC3 HERC5 HERC6 HES6 HGFAC HHIP HIBCH HIC2 HJURP HK2 HMGB2 HMOX1 HMSD HMX1 HNMT HNRNPA3 HNRNPD HNRNPDL HNRNPLL HOPX HORMAD2 HOXD1 HOXD10 HOXD11 HOXD12 HOXD3 HOXD4 HOXD8 HOXD9 HPCAL1 HPF1 HPGD HPGDS HPS4 HPSE HS1BP3 HS3ST1 HS6ST1 HSBP1L1 HSCB HSD17B11 HSD17B13 HSPA4L HSPD1 HSPE1 HTN1 HTN3 HTR2B HTRA2 HTRA3 HTT HYCC2 IAH1 IBSP ICA1L ICOS IDH1 IDUA IFIH1 IFT172 IFT54 IFT70A IGFBP2 IGFBP5 IGFBP7 IGL IHH IKZF2 IL15 IL17RA IL17REL IL18R1 IL18RAP IL1A IL1B IL1RN IL2 IL21 IL2RB IL33R IL36A IL36B IL36G IL36R IL36RN IL37 IL38 IMMT IMP4 IMPACT ING2 ING5 INHA INHBB INO80C INO80D INPP1 INPP4A INPP4B INPP5D INPP5J INSIG2 INTS12 INTU IRF2 IRS1 ISX ITGA4 ITGA6 ITGAV ITGB1BP1 ITGB6 ITM2C ITPRID2 ITPRIPL1 ITSN2 IWS1 JADE1 JAKMIP1 JCHAIN JOSD1 KANSL1L KANSL3 KATNAL2 KCMF1 KCNE4 KCNF1 KCNG2 KCNG3 KCNH7 KCNIP3 KCNIP4 KCNJ13 KCNJ3 KCNJ4 KCNK12 KCNK3 KCNS3 KCTD17 KCTD18 KCTD8 KDELR3 KDM3A KDR KHK KIAA0232 KIAA0930 KIAA1328 KIAA1671 KIAA2012 KIDINS220 KIF1A KIF3C KIF5C KIT KLB KLF11 KLF3 KLF7 KLHL14 KLHL2 KLHL22 KLHL23 KLHL29 KLHL30 KLHL5 KLHL8 KLKB1 KRCC1 KREMEN1 KRTCAP3 KYNU L3MBTL2 L3MBTL4 LAMA1 LAMA3 LAMTOR3 LANCL1 LAP3 LAPTM4A LARP1B LARP7 LCLAT1 LCORL LCT LDAH LDB2 LDLRAD4 LEF1 LETM1 LGALS1 LGALS2 LGALSL LGI2 LHCGR LHFPL7 LIAS LIMCH1 LIMK2 LIMS1 LIMS2 LIN54 LIPG LIPT1 LMAN1 LMAN2L LMF2 LNPK LNX1 LOC102724197 LONRF2 LOXHD1 LOXL3 LPIN1 LPIN2 LRAT LRATD1 LRBA LRIT3 LRP1B LRP2 LRPAP1 LRPPRC LRRC30 LRRC66 LRRC74B LRRC75B LRRTM1 LRRTM4 LSM6 LTBP1 LY75 LYAR LYG1 LYG2 LYPD1 LYPD6 LYPD6B LZTR1 M1AP MAB21L4 MAD2L1 MAEA MAFF MAIP1 MAL MALL MALT1 MAML3 MAN2B2 MANBA MAP2 MAP3K19 MAP3K2 MAP3K20 MAP4K3 MAP4K4 MAP9 MAPK1 MAPK10 MAPK11 MAPK12 MAPK4 MAPK8IP2 MAPRE2 MAPRE3 MARCO MAT2A MATN3 MB MBD5 MBOAT2 MBP MC2R MC4R MC5R MCAT MCEE MCFD2 MCM5 MCM6 MCUB MDH1 MDH1B ME2 MED15 MED28 MEI1 MEIS1 MEMO1 MEPE MERTK METAP1 METAP1D METTL14 METTL21A METTL4 METTL5 METTL8 MEX3C MFAP3L MFF MFNG MFSD2B MFSD6 MFSD8 MGARP MGAT4A MGAT4D MGAT5 MGST2 MIB1 MICALL1 MIEF1 MIOX MITD1 MLPH MMAA MMADHC MMP11 MMRN1 MN1 MND1 MOB1A MOB1B MOB4 MOCOS MOGAT1 MOGS MOV10L1 MPHOSPH10 MPPE1 MPPED1 MPV17 MREG MRFAP1 MRFAP1L1 MROH2A MRPL1 MRPL19 MRPL30 MRPL35 MRPL40 MRPL44 MRPL53 MRPS18C MRPS5 MRPS9 MRTFA MSANTD1 MSGN1 MSH2 MSH6 MSMO1 MSTN MSX1 MTA3 MTCL1 MTERF4 MTHFD2L MTIF2 MTLN MTMR3 MTNR1A MTTP MTX2 MUC7 MXD1 MXD4 MYH9 MYL1 MYL12A MYL12BP2 MYL5 MYO18B MYO1B MYO3B MYO5B MYO7B MYOM1 MYOZ2 MYT1L MZT2A MZT2B N4BP2 NAA11 NAA15 NAAA NAB1 NABP1 NAF1 NAGA NAGK NAP1L5 NAT8 NBAS NBEAL1 NCAPH NCAPH2 NCF4 NCK2 NCKAP1 NCKAP5 NCOA1 NDC80 NDNF NDST3 NDST4 NDUFA10 NDUFA6 NDUFAF7 NDUFB3 NDUFC1 NDUFS1 NDUFV2 NEB NEDD4L NEFH NEIL3 NEK1 NELFA NEMP2 NETO1 NEU2 NEU4 NEURL3 NEUROD1 NEUROG2 NF2 NFE2L2 NFKB1 NFU1 NFXL1 NGEF NHEJ1 NICOL1 NIF3L1 NIPAL1 NIPSNAP1 NKX1-1 NKX3-2 NKX6-1 NLRC4 NMI NMS NMU NMUR1 NOA1 NOAZFP NOCT NOL10 NOL4 NOP14 NOP58 NOSTRIN NOTO NPAS2 NPC1 NPFFR2 NPHP1 NPNT NPPC NPTXR NPY1R NPY2R NPY5R NR3C2 NR4A2 NRBP1 NRP2 NRXN1 NSD2 NSG1 NSUN7 NT5C1B NT5DC4 NTSR2 NUCLEOLIN NUDT6 NUDT9 NUP35 NUP50 NUP54 NWD2 NXPH2 NYAP2 OBSL1 OCIAD1 OCIAD2 ODAM ODAPH ODC1 OLA1 OPRPN OR6B2 ORC2 ORC4 ORMDL1 OSBP2 OSBPL6 OSM OST4 OSTC OTOF OTOP1 OTOS OTX1 OXER1 P2RX6 PACRGL PACSIN2 PAIP2B PALLD PANX2 PAPOLG PAPSS1 PAQR3 PARD3B PARD6G PARM1 PARVB PARVG PASK PATZ1 PAX3 PAX8 PCARE PCBP1 PCDH10 PCDH18 PCDH7 PCGF1 PCGF3 PCYOX1 PDCD1 PDCL2 PDCL3 PDE11A PDE1A PDE5A PDE6B PDE6D PDGFB PDGFC PDGFRA PDHA2 PDIA6 PDK1 PDLIM3 PDLIM5 PDS5A PECR PELI1 PER2 PES1 PEX13 PEX26 PF4 PF4V1 PFN4 PGAP1 PGCKA1 PGM2 PGRMC2 PHETA2 PHF21B PHLPP1 PHOSPHO2 PHOX2B PI4K2B PIAS2 PID1 PIEZO2 PIGF PIGG PIGN PIK3C3 PIK3IP1 PIKFYVE PIM3 PITPNB PITX2 PIWIL3 PJVK PKD2 PKDCC PKP4 PLA2G12A PLA2G6 PLA2R1 PLAC8 PLB1 PLCD4 PLCL1 PLEK PLEKHA3 PLEKHH2 PLEKHM3 PLGLB1 PLGLB2 PLK4 PLRG1 PLXNB2 PMAIP1 PMS1 PNKD PNO1 PNPLA3 PNPLA5 PNPT1 POLDIP3 POLE4 POLI POLN POLR1A POLR1B POLR2B POLR2D POLR2F POMC POTEC POTEE POTEF POTEI POTEJ POU3F3 POU4F2 PPA2 PPARA PPARGC1A PPAT PPBP PPEF2 PPID PPIG PPIL2 PPM1B PPM1F PPM1G PPM1K PPP1CB PPP1R1C PPP1R21 PPP1R7 PPP2R2C PPP3CA PPP3R1 PPP4R1 PPP6R2 PRADC1 PRDM5 PRDM8 PREB PREPL PRIMPOL PRKAG3 PRKCE PRKD3 PRKG2 PRKRA PRMT9 PROC PRODH PROKR1 PROM1 PROM2 PRPF40A PRR14L PRR27 PRR30 PRR5 PRSS12 PRSS48 PSAPL1 PSD4 PSMA8 PSMD1 PSMD14 PSME4 PSTPIP2 PTCD3 PTGR3 PTH2R PTMA PTPN13 PTPN18 PTPN2 PTPN4 PTPRM PTPRN PTRHD1 PUM2 PUS10 PVALB PXDN PYURF QDPR QPCT QRFPR QTMAN R3HDM1 RAB10 RAB11FIP5 RAB12 RAB17 RAB1A RAB27B RAB28 RAB31 RAB36 RAB3GAP1 RAB6C RABL2A RABL2B RAD51AP2 RALB RALBP1 RAMP1 RAP1GDS1 RAPGEF2 RAPGEF4 RAPH1 RASD2 RASGEF1B RASGRP3 RASL10A RASL11B RASSF6 RBFA RBFOX2 RBKS RBM43 RBM44 RBM45 RBM46 RBMS1 RBPJ RBX1 RCHY1 REEP1 REG1A REG1B REG3A REG3G REL RELL1 RESP18 REST RETREG2 RETSAT REV1 RFC1 RFTN2 RFX8 RGL4 RGPD1 RGPD2 RGPD4 RGPD8 RGS12 RHBDD1 RHBDD3 RHOB RHOH RHOQ RIF1 RIMBP3C RIT2 RMC1 RMDN2 RMND5A RNASEH1 RND3 RNF125 RNF144A RNF149 RNF150 RNF152 RNF175 RNF181 RNF185 RNF212 RNF215 RNF25 RNF4 RNMT RNPEPL1 ROCK1 ROCK2 RPE RPL17 RPL3 RPL31 RPL34 RPL37A RPL9 RPRM RPS27A RPS3A RPS7 RRH RRP7A RSAD2 RSPH14 RTCB RTKN RTL10 RTL6 RTN4 RTN4R RTP5 RTTN RUFY3 RUFY4 RXFP1 S100P SACK1F SAG SALL3 SAMM50 SANBR SAP130 SAP30 SATB2 SBF1 SCARB2 SCD5 SCFD2 SCG2 SCLT1 SCLY SCN1A SCN2A SCN3A SCN7A SCN9A SCOC SCRG1 SCRN3 SCTR SCUBE1 SDAD1 SDC1 SEC11C SEC14L2 SEC14L3 SEC14L4 SEC14L6 SEC24B SEC24D SEH1L SEL1L3 SELENOI SELENOM SELENOO SEMA4C SEMA4F SEPTIN10 SEPTIN11 SEPTIN3 SEPTIN5 SERHL2 SERPINB11 SERPINB12 SERPINB13 SERPINB2 SERPINB3 SERPINB4 SERPINB5 SERPINB7 SERPINB8 SERPIND1 SERPINE2 SERTAD2 SESTD1 SETD7 SEZ6L SF3A1 SF3B1 SF3B6 SFI1 SFRP2 SFXN5 SGCB SGMS2 SGO2 SGPP2 SGSM1 SGSM3 SH2D6 SH3BP1 SH3BP2 SH3BP4 SH3D19 SH3RF1 SH3TC1 SH3YL1 SHISA3 SHISAL1 SHROOM3 SIGLEC15 SIRAL2 SIX2 SIX3 SKA1 SKOR2 SLAIN2 SLBP SLC10A4 SLC10A7 SLC11A1 SLC14A1 SLC16A14 SLC16A8 SLC19A3 SLC1A4 SLC20A1 SLC23A3 SLC25A1 SLC25A12 SLC25A17 SLC25A18 SLC25A31 SLC25A4 SLC26A1 SLC2A11 SLC2A9 SLC30A6 SLC30A9 SLC35E4 SLC35F5 SLC35F6 SLC35G4 SLC38A11 SLC39A10 SLC39A8 SLC3A1 SLC40A1 SLC49A3 SLC4A10 SLC4A1AP SLC4A3 SLC4A4 SLC4A5 SLC5A1 SLC5A4 SLC5A6 SLC5A7 SLC66A3 SLC67A2 SLC75A1 SLC7A11 SLC7A4 SLC8A1 SLC9A2 SLC9A4 SLC9B1 SLC9B2 SLIT2 SMAD1 SMAD2 SMAD4 SMAD7 SMARCA5 SMARCAD1 SMARCAL1 SMARCB1 SMC1B SMC6 SMCHD1 SMDT1 SMIM14 SMIM21 SMIM31 SMIM43 SMIM45 SMPD4 SMR3A SMR3B SMTN SMYD1 SMYD5 SNAP29 SNCA SNED1 SNORC SNRNP200 SNRNP27 SNRPD1 SNRPD3 SNRPG SNTG2 SNU13 SNX17 SNX25 SOCS5 SOCS6 SOD3 SORCS2 SOS1 SOWAHB SOWAHC SOX11 SP100 SP110 SP140 SP140L SP3 SP5 SP9 SPAG16 SPARCL1 SPATA18 SPATA3 SPATA31H1 SPATS2L SPC25 SPCS3 SPDYA SPECC1L SPEG SPHKAP SPINK2 SPMAP2L SPMIP2 SPMIP9 SPOCK3 SPON2 SPP1 SPP2 SPR SPRED2 SPRY1 SPTBN1 SRBD1 SRD5A3 SREBF2 SRP72 SSB ST13 ST3GAL5 ST6GAL2 ST8SIA3 ST8SIA5 STAM2 STAMBP STAP1 STARD6 STARD7 STAT1 STAT4 STATH STBD1 STEAP3 STIM2 STK11IP STK16 STK17B STK25 STK32B STK36 STK39 STON1-GTF2A1L STOX2 STPG2 STRADB STX18 SUCLG1 SULT1B1 SULT1C2 SULT1C3 SULT1C4 SULT1E1 SULT6B1 SUMO1 SUN2 SUPT7L SUSD2 SYCE3 SYN3 SYNGR1 TAB1 TACC3 TACR1 TACR3 TADA2B TAF1B TANC1 TANGO2 TANK TAPT1 TBC1D1 TBC1D14 TBC1D19 TBC1D8 TBC1D9 TBCK TBX1 TCF20 TCF23 TCF4 TCF7L1 TCN2 TDO2 TDRD15 TEC TEF TET2 TET3 TEX261 TEX44 TFCP2L1 TFIP11 TFPI TGFA TGFBRAP1 TGIF1 TGOLN2 THAP4 THAP6 THAP7 THAP9 THNSL2 THOC1 THOC5 THSD7B THUMPD2 TIA1 TIFA TIGD1 TIGD2 TIGD4 TIMCC TIMM21 TIMP3 TKTL2 TLK1 TLR1 TLR10 TLR2 TLR3 TLR6 TLX2 TM4SF20 TMBIM1 TMEFF2 TMEM121B TMEM127 TMEM128 TMEM129 TMEM131 TMEM131L TMEM144 TMEM150A TMEM150C TMEM154 TMEM156 TMEM163 TMEM165 TMEM17 TMEM175 TMEM177 TMEM178A TMEM182 TMEM184B TMEM184C TMEM185B TMEM191C TMEM192 TMEM200C TMEM214 TMEM237 TMEM247 TMEM33 TMEM37 TMEM87B TMPRSS11A TMPRSS11B TMPRSS11D TMPRSS11E TMPRSS11F TMPRSS6 TMSB10 TNFAIP6 TNFRSF11A TNFRSF13C TNIP2 TNIP3 TNP1 TNRC6B TNS1 TOB2 TOGARAM2 TOM1 TOMM22 TOP3B TP53I3 TPO TPRKB TRABD TRABD2A TRAK2 TRAPPC11 TRAPPC12 TRAPPC8 TRIB2 TRIM2 TRIM54 TRIM60 TRIM61 TRIML1 TRIML2 TRIOBP TRIP12 TRMT10A TRMT2A TRMT44 TRMT61B TRPC3 TRPM8 TSGA10 TSHZ1 TSLIG2 TSLIG3A TSN TSPAN5 TSPO TSPYL6 TTC21B TTC27 TTC28 TTC29 TTC31 TTC32 TTC38 TTC39C TTC7A TTL TTLL1 TTLL12 TTLL4 TTLL8 TTN TUBA3D TUBA3E TUBA4A TUBA8 TUBB6 TUBB8B TXK TXN2 TXNDC2 TXNDC9 TXNL4A TXNRD2 TYMP TYMS TYW5 UBA6 UBE2D3 UBE2E3 UBE2F UBE2K UBE2L3 UBR3 UBXN2A UBXN4 UCHL1 UCN UCP1 UFD1 UFSP2 UGDH UGGT1 UGP2 UGT1A6 UGT2A3 UGT2B10 UGT2B11 UGT2B15 UGT2B17 UGT2B28 UGT2B4 UGT2B7 UGT8 UNC50 UNC5C UNC80 UPB1 UPK3A UPP2 UQCR10 USO1 USP14 USP18 USP37 USP38 USP39 USP40 USP46 USP53 UTP3 UVSSA UXS1 VAMP5 VAMP8 VAPA VAX2 VEGFC VIL1 VIT VPREB1 VPS54 VRK2 VSNL1 VWA3B VWC2L WBP2NL WDCP WDFY1 WDFY3 WDPCP WDR1 WDR12 WDR17 WDR19 WDR33 WDR35 WDR43 WDR54 WDR7 WDR75 WDSUB1 WFS1 WIPF1 WNT10A WNT6 WNT7B WWC2 XBP1 XDH XIRP2 XPNPEP3 XPO1 XRCC5 XRCC6 YES1 YIPF4 YIPF7 YPEL1 YPEL5 YWHAQ ZAP70 ZAR1 ZBED11 ZBTB49 ZBTB7C ZC3H15 ZC3H6 ZC3H8 ZCCHC2 ZCCHC4 ZDBF2 ZDHHC8 ZEB2 ZFAND2B ZFP36L2 ZFP42 ZFYVE28 ZGRF1 ZNF141 ZNF142 ZNF24 ZNF280A ZNF385B ZNF396 ZNF397 ZNF407 ZNF513 ZNF514 ZNF516 ZNF518B ZNF519 ZNF521 ZNF532 ZNF638 ZNF70 ZNF721 ZNF732 ZNF74 ZNF804A ZNF827 ZNG1B ZNRF3 ZRANB3 ZSCAN30 ZSWIM2
